Paper: PMC9540350
Source: Rummagene, which extracts columns of genes from supplementary tables. Genes are given as human symbols even where the study used another organism, and not in the table's order.

Column: mmc10.xlsx-Table_S9-Table_S9_HTT-OMNI_upload_for_striatum-enriched_HIPs_related_to_Fig_7B
Caption: TableS9
Genes (125): CAMKV, CDIPT, HSPA12A, PIP4K2A, CHCHD3, CACNA2D1, LANCL1, UBQLN2, PDE2A, ATP1B1, CD47, DYNLL2, VDAC3, TPPP, NCDN, AP2S1, MYO5A, STRN, SLC6A11, PPFIA3, CNTNAP1, NPM1, TOLLIP, LGALS3, SV2A, ATP6V1G2, PGAM1, RPS17, CPNE5, DGKB, MLC1, MYL6B, HPRT1, GRM3, NEXN, CSNK2B, VCAN, HSP90AA1, PRDX6, OSBPL8, GRN, GNB5, SYT7, ATP6V1G1, VAMP2, RPS28, VSNL1, SYNGR3, SPATA2L, NAP1L1, ACO2, SYP, CSNK2A1, DYNC1H1, FLOT1, MSN, ATP6V1F, PLPP3, ATP6V1E1, CCT2, PALM, RPSA, ATP6V1H, RPL22, ATP1B2, HAPLN1, RAB3A, SLC25A22, AQP4, PDXK, MAPK1, PURB, AP2A2, PDCD6, NCAM1, NTM, RPS26, PRKCG, JAKMIP1, CPLX2, SSR1, SMPD3, HPCA, MAPRE3, PPP2R1A, SRCIN1, TMOD1, RAP1GAP, PHACTR1, GAP43, DPYSL2, ATP6V1D, WDR7, PRDX5, NDRG2, MTCL3, LIMCH1, IQSEC2, SLC1A3, PPP1R1B, SKP1, CYLD, PRKAR2B, PPP2CA, GNG7, GLUL, FLOT2, SEPTIN8, AKAP5, IQSEC1, SLC2A1, RAB1A, DPYSL3, MOG, RPS27A, DYNLL1, TGM1, ATP2A2, RUFY3, PRKACB, MATR3, HSP90AB1, CTTNBP2, VDAC1, ATP6V1C1

Column: mmc6.xlsx-Cortex_IP-MS_SAINT_LFQ_IDIRT-Human_Gene_Symbol; mmc7.xlsx-TableS6-Table_S6_HTT-OMNI_upload_of_HIPs_identified_as_specific_interactors_SAINT_score_0_8_in_Kennedy_Cortex_IP-MS_dataset_related_to_Fig_5C
Caption: TableS5
Genes (262): SNAP25, KIAA1217, MYO6, AP2M1, DLG4, MPRIP, PPP2R2A, DMXL2, SLC25A3, SYNPO, RIMS1, GOLGA3, PMCH, DLG2, TJP1, CORO2A, CAMSAP1, CYFIP2, MYCBP, DCLK1, PHYHIP, OGT, ANK2, NCKIPSD, CASK, FGB, SBF1, DNAJB6, LDHB, LRRFIP2, ARHGAP32, PLEKHA6, OLFM1, MYL6, ADD1, NSF, PRRC2C, SHANK1, NOS1AP, ATP1A3, GIT1, DLGAP1, RAPGEF4, PPP1CA, GPHN, SORBS2, MAP6, RCN2, MACF1, NEDD4L, SORBS1, PPP3R1, CLASP2, ATP6V0A1, GRIN2A, ACTN1, FGG, SPTB, ABLIM1, IMMT, DST, ACTN2, ATP1A1, GRIN1, ANKS1B, CROCC, PRKCB, CAMSAP3, MAP2, TNR, CORO2B, GNB1, ACTR3, CSRP1, CFL1, ITPKA, UBQLN2, SIPA1L1, SYNGAP1, LANCL2, SEPTIN3, MLF2, CIT, ATP6V0D1, JPH3, VDAC2, CNTN1, LIN7B, FAM81A, DLGAP3, RIMBP2, OTUD4, MYO18A, MYO1B, NEGR1, MYH9, EIF4B, CTNNA1, CTTN, AP2B1, ARPC2, AGAP2, TUFM, EPB41L3, PPP1R12A, LSAMP, SYN1, DLGAP2, DSP, GNB2, GNAZ, MARK4, SYNE1, DLG3, PFN2, PRDX1, HACD3, SIPA1L2, MYH6, ARPC5L, GRB2, PGAM5, GPX4, SNAP47, JUP, DLGAP4, ADD3, SEPTIN8, GFAP, CACNG3, MYH10, UNC13A, CEP170B, CRMP1, GRIN2B, DDB1, ACTR3B, FGA, PRMT5, LDHA, CNKSR2, RTN1, MYH14, GABBR2, SEPTIN5, SFXN3, FLII, ALDH1L1, GSK3B, TMOD2, SPTBN1, AP2A1, HSPH1, MRPS7, DMTN, CEP170, STX1B, CORO1C, GRIA1, TPM3, PPP1R9B, CAMSAP2, DOCK3, SLC12A5, PIN1, CAPZA2, PKP4, GPM6A, GRIA3, ATP6V1B2, SHANK3, CDH2, GDA, MRPL22, BAIAP2, ASRGL1, ARPC4, MTMR1, SPTAN1, TPI1, ARPC5, SLC1A2, HOMER2, WDR47, SLC25A11, SEPTIN11, NWD2, GNAO1, ANK3, PIP4K2B, SHANK2, ABLIM2, ARPC3, HNRNPM, PIP4K2C, DNAJA1, BCLAF1, SCAI, GLYR1, EEF2, MAP3K12, CAPZB, HYCC2, MAP3K13, MYL4, PCLO, KIF2A, STK38, BEGAIN, DLG1, RTN3, GJA1, DBN1, ATP6V1A, DNAJA2, ACTN4, ABLIM3, TMOD3, GRIA2, MYL12B, DCLK2, PGRMC1, CTNNA2, SYN2, PLEC, PRDX2, ACTR2, ADD2, F8A1, CTNND2, CAPZA1, CDKL5, MTHFD1L, MAPT, WDR77, ARPC1A, MAP1A, PCBP1, CACNA1A, SLC17A6, SHISA7, ERC2, LRRC7, MAP1B, THEM6, STXBP1, ZDHHC17, ATP1A2, EIF3K, KCTD16, ERH, CTNNB1, HSPA5, PI4KA, DHX57, TJP2, GSN, BSN, AJM1, LZTS3, MYO1D, SYT1

Column: mmc4.xlsx-TableS3-Unnamed_1
Caption: TableS3
Genes (786): THEM6, FAM163B, TCEAL5, HACL2, GRIA3, LNPEP, FRMPD4, RNF14, DGKG, GRID1, ICAM5, OS9, SV2A, SORCS3, CHRM4, ACTR3B, DCAF5, COPB2, LRRC10B, PDZD2, RYR3, CPOX, ARPP21, ATP5MF-PTCD1, PCBD2, MAP6D1, GSTO1, NAT14, PPOX, AMACR, DPY30, ADORA2A, EML6, ATXN1, TIAM2, HPCA, HECW2, DIS3, CAMKK1, SEC14L3, LMAN2L, VWA5A, ACTN1, FLOT1, NLN, FRMD4A, RABEPK, CARHSP1, STAT5B, SCG5, TRAFD1, NETO2, CBR3, ARC, BAG4, IQGAP2, ELAVL2, MAST3, PRKCH, WWP2, OTUD7B, KIAA1549L, EEF1E1, CHAT, KNDC1, PPP4R4, PPP2R2C, ARMCX2, METAP2, CYB5R1, PRKCB, GPCPD1, RASA3, ATP2B1, FGF1, SH3RF2, PPP3R1, SBNO1, PAM, HOMER2, PPP1R12C, AJM1, ZDHHC20, ACADVL, RGS8, RPS27, SHMT2, LRP4, RABL2A, RGS7BP, BCR, NOL3, DCX, PPP2R2A, ABI1, SMS, HMGN5, PEX14, GRID2, LPCAT4, MRI1, PCNP, CHN1, MYO18A, DUSP19, STK32C, ATP11C, MACROD1, KIF17, SHANK1, ILDR2, ABLIM1, SYNPO, BCAP31, WDR35, NPM1, CACNB1, TAOK1, CROCC, PSME2, ABCA8, ACLY, CDC42EP1, TTC8, BSN, SLMAP, STARD5, SNTB1, SYTL5, ATP2A2, RNF34, TFG, ZNF385B, TOMM34, DGKZ, STON2, ANLN, GMPS, DOCK4, CDH9, CNKSR2, ASL, OSBP2, PDE4A, SPATA2L, RASD2, TXNDC12, RICTOR, JAM3, ATP2B2, BAG5, SHISA9, MON2, CDK19, SNX17, ARHGEF10, XIAP, PLEKHG1, ME2, ITCH, PCK2, EEPD1, CAP2, STXBP6, GAS7, ADGRB3, KCTD1, ATP9A, GNB5, DLGAP3, GSK3A, NEK7, PPP1R9A, ARPC1B, IL33, DAZAP1, ZMPSTE24, MYT1L, APOE, PITPNM2, TMPPE, ARHGEF2, GGA1, DNPEP, WASHC2A, SLC25A18, LRRFIP1, ERAP1, MSH6, SEC23B, CKB, PLXNA2, NUDT18, TMOD1, AGPAT1, GSG1L, RIN1, PHYHIPL, DDI2, PREPL, NTM, SCN4B, CX3CL1, SPATS2L, TIMP2, SPART, NECAB2, MTA3, RNPEP, ABTB3, GCDH, SLC38A1, ERC2, ADGRA1, CAMK1G, CDC50A, AGAP3, NECAB1, MTOR, GYG1, NHERF1, MMP17, RPS6KA4, TBC1D8, ATAD1, SLC12A2, ADGRL3, EIF4G3, CCDC51, COQ10A, RDX, MINDY1, CNPY4, PCSK1N, FAM131B, FUBP1, DHRS1, LYRM1, KIF2A, FAM185A, CALB1, FXN, PSAT1, FLRT3, UCKL1, LIPE, NHSL2, PDXK, FOLH1, SRI, CHD3, GRM1, SIRT2, GDAP1, PRRT3, OSBPL8, PTK2B, SLC8A3, RAB27A, MYCBP2, HYCC1, NETO1, DLG4, LARS1, VPS37A, PPP1R9B, C2CD2L, RCN1, DAB1, PEPD, PTPN5, CORO2B, LRRC57, ENPP1, ILRUN, DBN1, CACNB2, ACE, TCF25, BAIAP2, CAMK2B, AGPS, IRGM, RASGRP2, TENM4, PDK1, RAB6B, CLIP3, ECHDC2, TGFB1I1, KIF21A, CNST, JPH3, ERLIN1, SEC14L1, MLLT11, CAST, GIGYF2, ABCA2, SND1, TESC, SRM, RAB31, CHMP2B, MRPL13, MECR, PACSIN1, VAT1, MBLAC2, FAM3C, WDR91, PITPNM3, CAMKV, UBTF, DDX21, SCAPER, PRDX5, VEZT, KCTD16, GRIK2, PDE2A, GGT7, PSD, NLRX1, ARSB, KCNB1, SPOCK3, PLCB1, TYRO3, OSBPL6, PPP1R3F, HARS1, FSD1L, LRPPRC, AKAP8L, PDE1C, KIAA1549, ISOC1, CUTC, SMPD3, CAMK2D, MAGED2, ACVR1C, GCH1, PLEKHA5, SUMF2, XRCC1, TANC1, GSTA1, PPIL3, PACS1, SHANK2, CNR1, ZNF483, PSAP, HADHA, ARPP19, ARSA, GSR, PHACTR1, ARMCX5-GPRASP2, ATXN10, CACNG3, SRR, DPYSL3, HMGCL, MCAM, ABLIM2, JAG1, DOCK11, KCND2, METAP1, PAOX, CACHD1, PTPDC1, KIT, SVIL, ALCAM, KCND3, CRY2, RIT2, STAT1, CCDC136, NAXD, GLG1, SHISA7, ME3, CELSR2, NISCH, ELP2, TSPAN15, NLGN1, PDP1, ANO3, SEC14L2, DYNC2H1, EIF6, TRIM9, ADPRH, COMMD8, RAB3IP, RPS6KA5, ENPP6, UBA2, PABPC4, WFS1, GPRIN3, DUSP15, ALDH1B1, BLVRB, YDJC, CYLD, PPP1R1A, EPHX1, LCP1, ARHGAP32, RHBDF1, SH3BP1, ACOX3, TBCD, IQSEC2, NPL, CACUL1, ZBTB7A, SESTD1, CLIC6, ACBD3, POLR2A, SH3BGRL3, BBS2, STAMBPL1, UBE2E3, ACY3, DHRS4, RRBP1, NACAD, OXSR1, YRDC, MRPL39, FAF1, CTPS2, CDC42BPA, SPRED2, ACAT2, ANXA5, PMM2, TPP2, EEF2, CAP1, KCNT1, ACAP2, RALGAPA1, ZYX, UBR3, NAGK, DGKI, FCHO1, PRKCE, TRIM46, SORCS2, PDCD4, FBXL16, PLS3, LUC7L3, AGAP2, CACNA2D3, RGS14, PARS2, GRM5, DNAJC8, GSS, RGS12, TCF20, CELF1, ERF, ATAT1, CDKN1B, ITPKA, CCM2, ARHGAP33, NUP54, S100B, CACNG4, PRKDC, ATL3, STK26, HTT, TRIP12, NPTN, FOXG1, SH2D5, TAF15, NRG2, GALM, UEVLD, GIT1, ABI2, ITPA, SNX7, HOMER1, AKT2, TTC9, ROCK1, UBAP2, GALK1, DCAF8, DEPDC5, NOVA1, ATRX, FOXP1, PSME1, GSK3B, TERF2, RAP1GAP, CAPZA2, SERPINB1, WDR6, BCL11B, SFXN3, CACNA1E, PDPK1, SMAP2, DGKB, FRRS1L, ATP6AP2, GAA, NACC2, BCCIP, NUDT12, COPA, PSMD1, CGNL1, CALCOCO1, PGAM2, GRIK5, USO1, IGHMBP2, BMAL1, ELMOD1, THSD7A, XPO5, PON2, CAMKK2, AKAP9, DGLUCY, LANCL1, GRK2, EIF4A2, DAB2IP, ADSS1, HTRA1, DCLK1, NAGA, CACNA2D1, ZFYVE28, CSDE1, ITPR1, GSPT2, PSMB7, ELP4, DUSP12, GPRIN1, TAB3, ACTN2, AVL9, RALYL, LINGO3, TRANK1, SEMA7A, DDX46, CNTNAP3, AGPAT4, PDE7B, BRD3, FAH, ZFR, MYO5A, KCNAB1, AGFG2, AHI1, RAB21, SCARB2, NGEF, NAB2, FAAH, TOMM70, RAPGEF2, SH3GLB2, WIPF3, PPP3CA, GABRA1, FBXO10, COG5, PPP1R1B, INPP5J, HSD17B4, SERBP1, SIPA1L3, ARHGAP20, FARSB, CDH4, SEZ6, GCA, MYO1C, FAM169A, UBR1, SCYL2, BPHL, CLYBL, CNNM3, STRN, PPP1R16B, TRIM32, LRTM2, SHANK3, PA2G4, PLXNB3, MSTO1, SH3BGRL, ALKBH7, RNF114, UBXN2B, UBQLN4, RAB22A, GRM4, ANKS1B, CKAP4, CACNB3, TSNAX, PSMD6, SNX12, DEPTOR, HAP1, TP53BP1, TH, PATJ, RDH11, LMNB1, PCM1, TBC1D4, RGS9, GNG11, TMEM132B, DRD2, FNDC3A, SMCHD1, ECI2, OPA1, GNAL, EPRS1, B3GAT3, L2HGDH, PDE1B, CYFIP2, TMEM132A, SNX6, PHYHIP, USP11, UROS, POR, TRERF1, PDE10A, CRACDL, NEXN, ACY1, PPP1CA, DUSP23, DHX36, STK32A, MPDZ, PLXND1, DNM1L, PNPO, PCDH10, PENK, NDE1, SYT2, SIK3, SRGAP1, KCNIP2, PLD3, TMEM63B, BTF3, GLB1, GLDC, ECHS1, HSD17B11, UBLCP1, DOCK3, GPD1, VPS50, FARP2, PAK3, COMMD7, KATNAL1, CEP170, KCNJ4, LARP6, ADNP, BNIP2, DHX57, CTIF, ACAD9, TEX10, CHDH, KCNJ2, PAFAH1B3, CSMD1, IPO8, INF2, SELENOM, ACOT1, MYL6B, KLHL2, ACTR10, SYT5, RGS20, DNAJB1, MTCL3, DLGAP2, HNRNPAB, ADCY5, XRCC5, TBCA, CNTN6, SLC25A13, PITRM1, DPYSL4, CAMK4, GPD2, NTRK3, POGZ, ITGB1BP1, MBD2, SNX1, GFM1, CAMK2N1, IMPDH1, ADGRB1, CEP97, MAP3K10, ADGRB2, CTTNBP2, FN3K, JPH4, SENP3, DGUOK, PRKRA, ACTR3, NMNAT3, OSBPL3, RBBP9, TNS2, MLF2, NIT2, AMPD2, RAB11FIP5, CYP46A1, CDK17, ANKRD63, REM2, AHSA1, SORBS1, P4HA1, RIMS2, DUS3L, GPRASP1, COCH, PLA2G7, BCS1L, TJP2, SRSF6, DLG5, MTA2, AP1AR, CLU, KYAT3, FGFR1OP2, ARG2, HMBS, TNS3, DCTPP1, TLNRD1, ABCF2, TOP2B, CYP2S1

Column: mmc5.xlsx-TableS4-Table_S4_Wertz_et_al_upload_for_HTT-OMNI_containing_curated_localizations_from_UniProt_and_Human_Protein_Atlas
Caption: TableS4
Genes (464): DR1, SGMS2, DCTN1, SLC25A28, KITLG, SNAPC5, UNC13C, PCDHA13, SCFD2, MGAT3, CCDC61, PAK1, CCNY, MAP3K10, CHRNB4, LHX6, FAM53C, XAB2, PLPP4, XRCC2, E2F6, DNAJA3, GPD2, TMOD1, CTNNA2, ZFYVE1, PSMA4, ENTPD3, TRMT10C, BCL2L2, HTR1B, MRPS14, CHAT, PCDHGB6, MAP2K1, IRF7, STAG1, OXA1L, DHX37, L1CAM, ZNF322, DYNLT2B, NF1, PPP1R12C, SFPQ, OPALIN, LRRTM1, PEX11B, ZFP57, TRIM24, MBD1, COL6A2, GADD45B, ACOT1, DAAM1, FOXC1, ZNF443, SMAD3, DCLRE1C, RPS19, RRM2, SRSF1, RASGRF2, AS3MT, PPFIA2, SGMS1, PIH1D2, ABHD17B, SGIP1, FMNL1, ECSIT, SERPINC1, STAC3, IRAK4, NFE2L3, ATRN, TXLNG, HDLBP, DCTD, TAOK1, DNAJC24, SNRPC, UBTF, TM7SF2, SLC37A1, KCNRG, PGM3, BCL11A, SETD1B, FOXO1, BMERB1, RPGRIP1L, MB21D2, FOSB, ABHD14A, ACOX1, KIAA1191, DNMT3B, ECEL1, FAM81A, SLC35F4, PHLPP2, ZNF169, MAP3K2, PCDHA9, ZDHHC12, PDZRN3, COMMD3, LARP1B, KBTBD7, CTDSPL2, VPS18, ATG4B, RORA, DENND6B, SLIT1, RCL1, RYR1, CHRNA3, VHL, KCNG1, CPNE6, GASK1A, ZNF672, TSLIG3C, SWSAP1, GMEB2, CELF6, SV2A, RASSF5, PPP1CA, FRMD4A, NAA38, ALG5, CNIH3, RBMX2, KCTD8, GATA2, COL4A1, MTCH2, SNW1, EDEM1, TESK1, KCNJ2, CRYL1, USHBP1, ATP11C, SF1, TM9SF4, IQCE, TIMMDC1, ATP1B1, LENG1, ATRIP, KCNJ8, RPL15, TNNI1, OPRM1, SEMA7A, KLC1, RNGTT, ART3, SMYD1, LSR, ICMT, OPRD1, SERPINB6, COX11, CMAS, ATPAF2, FBXO42, KCTD16, LTBP4, ABCA1, SPRED1, TOX3, GPSM2, EFHC1, ZNF764, AFF3, PLAAT1, SEMA5A, ZNF559-ZNF177, RBM39, NMB, TRPV6, CLK4, RNF38, ARPC1B, MYL11, ZNF454, DNM1L, COPG1, HECTD3, SSBP2, MAP7D1, PIP5K1B, MYT1, VAV3, RNF41, RNF31, CHST10, MPHOSPH10, EBF4, PCDHB16, ACTN1, CORO2A, RRAGD, GLB1, SPOCK2, MFSD8, PRKX, RBBP5, APOC1, RPSA, RFX1, PPP1R16B, B4GALT1, RGS4, PCDH1, PSENEN, CCDC13, EPN1, KCNQ5, NRGN, CDC37L1, STARD8, VIM, TOM1L2, INHA, IL2RG, ZNF341, ZNF786, CRYM, ATP13A5, SFRP4, COQ5, FAM228A, RAD9B, PIK3C2B, SLC15A3, RPL37, NRROS, RAD1, GALNT13, APOOL, PRDX2, NDUFAF4, ZCCHC3, SQSTM1, CHPF, AGTRAP, SPIN2A, ARMCX3, ICE2, GNG4, TSEN2, TTN, NR6A1, C6orf62, AMER1, MAD2L1, R3HDM1, THOC5, NDN, LYPLA2, MANBA, TMEM67, POLQ, OCRL, WDR13, RARG, AFMID, KMT2B, LIN9, RNPEPL1, SCN3A, BAZ2B, HSPD1, HDAC8, HMGN5, MPP7, FBXO7, DDX49, AAR2, KCNIP1, MSRB2, DHX16, GPRC5C, CLDN11, UNC50, PIK3CB, ARHGAP4, ANGPTL4, UBXN1, NFE2L2, PRKD3, ZIC1, LTA4H, SLC8A3, EFCAB9, KIF1A, TAF1, EPC1, LAG3, RBP1, PRKCI, KDM1B, ZNF276, VWC2L, SCARB2, CAND2, ARL14EP, ZDBF2, TMEM108, THSD7A, KCTD15, CD86, MID1IP1, WFDC1, MGAT5B, EIF4E, PEX3, SKIC2, TCERG1, LDAF1, TRIM5, FAM193B, AK1, IGFBP3, NFYB, PEX6, SLC25A22, USP15, UQCC2, ZNF367, SENP6, STAU2, CSF1R, NDUFS4, XBP1, RPS6KA2, COL25A1, MFN2, VSNL1, CFP, CACNG7, GCFC2, COL16A1, ZDHHC9, CELF2, SSRP1, ATCAY, LYSET, ID4, PDPR, HTR1A, OBSL1, VIPAS39, MBD2, GAS2, LRRC75A, TRIM17, BET1L, CCDC126, PLEK, TMEM39A, ABI2, PCDHGB5, SLC31A1, SPTB, H2BC11, XXYLT1, SFR1, NETO1, ACVR1, GDF11, CTBP2, TNFRSF21, WNT7B, RNMT, DDX21, PPARD, TFEB, SLC12A5, N4BP2L1, CDK14, ZNF35, SSR2, MMP24, KANSL2, PLPPR2, GLTP, LAMC2, PCDHGB2, H2AJ, MAD1L1, NAT10, SLC16A11, SLC25A39, EIF1AD, USP5, FHIP1A, RNF26, RPS6KC1, AP2A1, CNIH4, SREK1, FAXC, DSG2, PROZ, ACR, FBXO41, CASK, ANKEF1, CAMSAP3, TNNI3, BRINP1, CLSTN2, RAD51AP1, RHBDD2, COL19A1, SSBP3, PHAF1, DRD2, BRD8, FBXO22, PLCD4, IFT74, CDC16, DCPH1, SCN4B, RFX3, HMGB1, KLF7, RPL3, NKX2-1, HSD17B8, IDH3B, BCAM, NOLC1, PLCE1, FAM89B, GPR63, HMOX1, TM6SF2, MRTO4, TTLL4, ZNF212, ACTR2, HOOK1, SMARCAL1, ETV3, UGP2, RIN3, ZNF585A, SNX32, SMNDC1, FUCA1, POMP, CAV2, SLC35A4, CLCN6, GAA

Column: mmc9.xlsx-Table_S8-Table_S8_HTT-OMNI_upload_for_cortex-enriched_HIPs_related_to_Fig_7A
Caption: TableS8
Genes (107): CASK, JPH3, GSK3B, CORO1C, GPHN, BEGAIN, SCAI, DCLK2, CSRP1, CAMSAP2, PHYHIP, PKP4, UNC13A, GOLGA3, KIAA1217, CTNNA1, GNB1, CACNG3, SIPA1L2, DLGAP1, NWD2, MRPL22, GNAO1, ERH, DOCK3, PPP1R12A, CACNA1A, FGA, HACD3, SBF1, ANKS1B, SPTAN1, GIT1, AGAP2, DHX57, ACTN2, MYCBP, GFAP, DCLK1, MAPT, MYH6, DMXL2, MRPS7, KCTD16, LRRFIP2, DNAJA1, PRRC2C, ARHGAP32, TPM3, CDKL5, LIN7B, PPP1CA, RIMBP2, HNRNPM, KIF2A, SNAP47, CROCC, HSPA5, RTN3, GRB2, PGAM5, ABLIM3, PI4KA, BCLAF1, DDB1, PLEKHA6, GLYR1, ACTN4, CEP170, CIT, ITPKA, CORO2A, TJP2, CEP170B, VDAC2, CAMSAP1, DLGAP4, THEM6, NEDD4L, AJM1, CNKSR2, NOS1AP, HYCC2, OGT, DST, DLG4, RIMS1, TNR, HSPH1, GABBR2, CFL1, MARK4, GRIN2A, FAM81A, HOMER2, AP2M1, MTMR1, EIF3K, SHANK1, FLII, WDR77, ADD3, ACTN1, SHISA7, GNB2, OTUD4, SLC25A11
